Paper: PMC9854133
Gene lists read by software from the paper's tables and supplementary files (Rummagene). Names were converted to human gene symbols, whatever the organism studied; row order is not kept.

Column: Table_4.xlsx-Foglio1-Unnamed_8
Caption: Click here for additional data file
Genes (22): CCND1, CDK4, ERBB2, ESR1, FGF10, FGF14, FGF19, FGF3, FGF4, FGFR1, FGFR3, FGFR4, JAK2, MDM2, MDM4, MYC, NRAS, PIK3CA, PIK3CB, RICTOR, RPS6KB1, TFRC

Column: Table_1.xlsx-Foglio1-Supplementary_Table_1_Cancer-relevant_genes_included_in_the_TruSight_Oncology_500_panel
Caption: Click here for additional data file
Genes (49): ABL1, ABL2, ACVR1, ACVR1B, AKT1, AKT2, AKT3, ALK, ALOX12B, ANKRD11, ANKRD26, APC, AR, ARAF, ARFRP1, ARID1A, ARID1B, ARID2, ARID5B, ASXL1, ASXL2, ATM, ATR, ATRX, AURKA, AURKB, AXIN1, AXIN2, AXL, B2M, BAP1, BARD1, BBC3, BCL10, BCL2, BCL2L1, BCL2L11, BCL2L2, BCL6, BCOR, BCORL1, BCR, BIRC3, BLM, BMPR1A, BRAF, BRCA1, BRCA2, BRD4

Column: Table_1.xlsx-Foglio1-Unnamed_1
Caption: Click here for additional data file
Genes (49): BRIP1, BTG1, BTK, CALR, CARD11, CASP8, CBFB, CBL, CCND1, CCND2, CCND3, CCNE1, CD274, CD276, CD74, CD79A, CD79B, CDC73, CDH1, CDK12, CDK4, CDK6, CDK8, CDKN1A, CDKN1B, CDKN2A, CDKN2B, CDKN2C, CEBPA, CENPA, CHD2, CHD4, CHEK1, CHEK2, CIC, CREBBP, CRKL, CRLF2, CSF1R, CSF3R, CSNK1A1, CTCF, CTLA4, CTNNA1, CTNNB1, CUL3, CUX1, CXCR4, EMSY

Column: Table_1.xlsx-Foglio1-Unnamed_2
Caption: Click here for additional data file
Genes (49): ABRAXAS1, AMER1, CYLD, DAXX, DCUN1D1, DDR2, DDX41, DHX15, DICER1, DIS3, DNAJB1, DNMT1, DNMT3A, DNMT3B, DOT1L, E2F3, EED, EGFL7, EGFR, EIF1AX, EIF4A2, EIF4E, EML4, EP300, EPCAM, EPHA3, EPHA5, EPHA7, EPHB1, ERBB2, ERBB3, ERBB4, ERCC1, ERCC2, ERCC3, ERCC4, ERCC5, ERG, ERRFI1, ESR1, ETS1, ETV1, ETV4, ETV5, ETV6, EWSR1, EZH2, FANCA, TENT5C

Column: Table_1.xlsx-Foglio1-Unnamed_3
Caption: Click here for additional data file
Genes (48): FANCC, FANCD2, FANCE, FANCF, FANCG, FANCI, FANCL, FAS, FAT1, FBXW7, FGF1, FGF10, FGF14, FGF19, FGF2, FGF23, FGF3, FGF4, FGF5, FGF6, FGF7, FGF8, FGF9, FGFR1, FGFR2, FGFR3, FGFR4, FH, FLCN, FLI1, FLT1, FLT3, FLT4, FOXA1, FOXL2, FOXO1, FOXP1, FRS2, FUBP1, FYN, GABRA6, GATA1, GATA2, GATA3, GATA4, GATA6, GID4, GLI1

Column: Table_1.xlsx-Foglio1-Unnamed_4
Caption: Click here for additional data file
Genes (49): ADGRA2, GNA11, GNA13, GNAQ, GNAS, GPS2, GREM1, GRIN2A, GRM3, GSK3B, H1-2, H2BC5, H3-3A, H3-3B, H3-4, H3-5, H3C1, H3C10, H3C11, H3C12, H3C13, H3C14, H3C15, H3C2, H3C3, H3C4, H3C6, H3C7, H3C8, HGF, HLA-A, HLA-B, HLA-C, HNF1A, HNRNPK, HOXB13, HRAS, HSD3B1, HSP90AA1, ICOSLG, ID3, IDH1, IDH2, IFNGR1, IGF1, IGF1R, IGF2, IKBKE, IKZF1

Column: Table_1.xlsx-Foglio1-Unnamed_5
Caption: Click here for additional data file
Genes (49): IL10, IL7R, INHA, INHBA, INPP4A, INPP4B, INSR, IRF2, IRF4, IRS1, IRS2, JAK1, JAK2, JAK3, JUN, KAT6A, KDM5A, KDM5C, KDM6A, KDR, KEAP1, KEL, KIF5B, KIT, KLF4, KLHL6, KMT2B, KMT2C, KMT2D, KRAS, LAMP1, LATS1, LATS2, LMO1, LRP1B, LYN, LZTR1, MAGI2, MALT1, MAP2K1, MAP2K2, MAP2K4, MAP3K1, MAP3K13, MAP3K14, MAP3K4, MAPK1, MAPK3, MAX

Column: Table_1.xlsx-Foglio1-Unnamed_6
Caption: Click here for additional data file
Genes (49): KMT2A, MCL1, MDC1, MDM2, MDM4, MED12, MEF2B, MEN1, MET, MGA, MITF, MLH1, MLLT3, MPL, MRE11, MSH2, MSH3, MSH6, MST1, MST1R, MTOR, MUTYH, MYB, MYC, MYCL, MYCN, MYD88, MYOD1, NAB2, NBN, NCOA3, NCOR1, NEGR1, NF1, NF2, NFE2L2, NFKBIA, NKX2-1, NKX3-1, NOTCH1, NOTCH2, NOTCH3, NOTCH4, NPM1, NRAS, NRG1, NSD1, NTRK1, NTRK2

Column: Table_1.xlsx-Foglio1-Unnamed_7
Caption: Click here for additional data file
Genes (49): NTRK3, NUP93, NUTM1, PAK1, PAK3, PAK5, PALB2, PARP1, PAX3, PAX5, PAX7, PAX8, PBRM1, PDCD1, PDCD1LG2, PDGFRA, PDGFRB, PDK1, PDPK1, PGR, PHF6, PHOX2B, PIK3C2B, PIK3C2G, PIK3C3, PIK3CA, PIK3CB, PIK3CD, PIK3CG, PIK3R1, PIK3R2, PIK3R3, PIM1, PLCG2, PLK2, PMAIP1, PMS1, PMS2, PNRC1, POLD1, POLE, PPARG, PPM1D, PPP2R1A, PPP2R2A, PPP6C, PRDM1, PREX2, PRKN

Column: Table_1.xlsx-Foglio1-Unnamed_8
Caption: Click here for additional data file
Genes (49): COP1, PRKAR1A, PRKCI, PRKDC, PRSS8, PTCH1, PTEN, PTPN11, PTPRD, PTPRS, PTPRT, QKI, RAB35, RAC1, RAD21, RAD50, RAD51, RAD51B, RAD51C, RAD51D, RAD52, RAD54L, RAF1, RANBP2, RARA, RASA1, RB1, RBM10, RECQL4, REL, RET, RHEB, RHOA, RICTOR, RIT1, RNF43, ROS1, RPS6KA4, RPS6KB1, RPS6KB2, RPTOR, RUNX1, RUNX1T1, RYBP, SDHA, SDHAF2, SDHB, SDHC, SDHD

Column: Table_1.xlsx-Foglio1-Unnamed_9
Caption: Click here for additional data file
Genes (48): ELOC, SETBP1, SETD2, SF3B1, SH2B3, SH2D1A, SHQ1, SLIT2, SLX4, SMAD2, SMAD3, SMAD4, SMARCA4, SMARCB1, SMARCD1, SMC1A, SMC3, SMO, SNCAIP, SOCS1, SOX10, SOX17, SOX2, SOX9, SPEN, SPOP, SPTA1, SRC, SRSF2, STAG1, STAG2, STAT3, STAT4, STAT5A, STAT5B, STK11, STK40, SUFU, SUZ12, SYK, TAF1, TBX3, TCF3, TCF7L2, TERT, TET1, TET2, TFE3

Column: Table_1.xlsx-Foglio1-Unnamed_10
Caption: Click here for additional data file
Genes (33): CCN6, TFRC, TGFBR1, TGFBR2, TMEM127, TMPRSS2, TNFAIP3, TNFRSF14, TOP1, TOP2A, TP53, TP63, TRAF2, TRAF7, TSC1, TSC2, TSHR, U2AF1, VEGFA, VHL, VTCN1, WT1, XIAP, XPO1, XRCC2, YAP1, YES1, ZBTB2, ZBTB7A, ZFHX3, ZNF217, ZNF703, ZRSR2

Column: Table_3.xlsx-Foglio1-Unnamed_4
Caption: Click here for additional data file
Genes (24): ABL1, ARID1A, ARID2, ASXL1, AXIN1, BRAF, CIC, CREBBP, EP300, FOXL2, GATA3, MAP3K1, MYCN, NCOR1, NOTCH1, NOTCH2, PAX5, PDGFRA, PIK3CA, PIK3R1, SMARCA4, SMO, TP53, TRAF7
